Paper: PMC9872035 (part 4 of 4)
Source: Rummagene, which extracts columns of genes from supplementary tables. Genes are given as human symbols even where the study used another organism, and not in the table's order.

Column: Table5.XLSX-hsa-miR-141-Gene_Symbol
Caption: Click here for additional data file
Genes (622): AAK1, ABHD18, ABL1, ABL2, ACADSB, ACO1, ACOT7, ADORA3, AHR, AK2, ALKAL2, ALS2, ANGPTL1, ANKFY1, ANKRD44, ANP32E, AP3S1, APBB2, AQP11, ARFGEF3, ARHGEF18, ARL4A, ARPC5, ARRB1, ASPH, ASTN1, ASXL1, ATAD2B, ATF6, ATL1, ATP5MG, ATP6V1A, ATP6V1C2, ATP8A1, ATP8A2, ATXN1, ATXN7, B3GNT5, BACE1, BAHD1, BBS10, BCL2L13, BEAN1, BICD2, BKGD, BLZF1, BNC2, BRD3, BRMS1L, C16orf54, C1orf21, C21orf91, C2orf69, C5orf24, C5orf63, C6orf120, C6orf141, CACNA1E, CACNA2D1, CALCR, CAMSAP2, CBL, CCDC6, CCDC80, CCDC85C, CCND2, CCNE2, CCNT2, CD2AP, CD80, CDC14A, CDC25A, CDC25B, CDC42, CDC42EP3, CDK13, CDK6, CDK8, CDKN3, CEP120, CEP15, CEP43, CERS6, CFAP20DC, CHD2, CHD9, CHP1, CHRDL1, CLASP2, CLIP2, CLOCK, CNR1, CNTN1, COL11A1, CORIN, CRACD, CREB1, CREBRF, CRLF3, CRMP1, CSMD3, CSTA, CTNNB1, CTNND2, CUL3, CXCL12, CYP26B1, DAPK1, DCAF4, DCP2, DCTN3, DCUN1D3, DEK, DENND5B, DLC1, DMWD, DNAJC13, DOCK4, DORIP1, DPY19L1, DR1, DSE, DSTYK, DUSP3, DUSP7, DYNC1I1, E2F3, EDDM3A, EDEM1, EGFR, EGR2, ELAVL2, ELK3, ELL2, ELMOD1, ENPP5, ENTPD4, EPGN, EPHA2, EPHA7, EPN1, ERC2, ERG, EVI5L, EXOC5, EZH1, FAM168A, FAM168B, FAM20C, FAM24A, FAM91A1, FAT3, FBXL2, FBXO3, FHIP2A, FKBP1A, FKBP5, FMO3, FMR1, FNBP1L, FNDC3B, FNIP2, FOSB, FOXA2, FOXC1, FOXJ1, FOXJ3, FOXP1, GAB1, GABPB1, GATA3, GATA6, GCNT2, GIGYF1, GIT2, GJC1, GLCCI1, GLI2, GLS, GMFB, GNA13, GNPDA1, GPAT4, GPC2, GPM6B, GPR12, GPR6, GPRC5C, GRB2, GSG1, GSN, H2AZ1, HCAR2, HCAR3, HCN1, HDAC4, HEATR5A, HGF, HIC2, HIPK3, HMG20A, HMGCS1, HNRNPF, HOOK3, HOXC13, HS2ST1, HS6ST2, HS6ST3, HSDL1, HTATSF1, HYCC2, IBA57, IFFO2, IFNAR1, IGDCC4, IGF1R, IGF2, IKZF2, IKZF5, IL1RAP, IL6R, INO80D, INSL5, IPO5, IQCJ-SCHIP1, IRAK1BP1, IRF6, IRS2, ITGA6, ITGB8, ITPRIPL2, JAG1, JAGN1, JAZF1, KAT6B, KAZN, KBTBD13, KCNJ2, KCTD20, KCTD3, KHDRBS3, KIAA0408, KIAA1217, KIDINS220, KIF17, KIF3A, KLF11, KLF12, KLF6, KLHDC10, KLHL4, KMT2A, LAMTOR3, LARP4, LBR, LDB3, LENG8, LGR4, LHFPL6, LHX1, LHX6, LMBR1, LMBRD1, LMO3, LOXL3, LPAR3, LPP, LRRC8B, LSAMP, LTBP1, LYPLA1, LYRM7, LYSMD3, MACC1, MAGED4, MAGED4B, MAP2K4, MAP3K19, MAP3K2, MAP3K20, MAP3K3, MAP3K4, MAP3K7, MAP7D1, MAPK10, MAPK6, MARCHF6, MARCHF7, MARK1, MBNL1, MBNL3, MBTD1, MCIDAS, MCOLN3, MECP2, MED6, MFF, MIB1, MIER1, MIER3, MIMS1, MINDY3, MLANA, MMP16, MN1, MNX1, MPHOSPH9, MPZL2, MSANTD4, MTCL1, MTF2, MYBL1, MYH10, MYLK3, MYRIP, MYT1L, NAMPT, NAP1L1, NAP1L2, NBPF11, NBPF14, NBPF15, NBPF20, NBPF8, NBPF9, NCK1, NCKAP5, NCOA2, NDFIP2, NDUFA5, NEK6, NFASC, NFYB, NIPAL3, NLGN4X, NME1, NPAS3, NPC1, NR2C2, NR3C1, NRIP3, NRP1, NRXN1, NTNG1, NUCKS1, NUDCD1, NUFIP2, OGT, OLFM1, OPA3, OR7D2, OSBPL11, OSBPL6, OSGIN2, P2RY1, PAFAH1B2, PAPPA, PAQR9, PCDH10, PCDH9, PDCD4, PDGFRA, PDK2, PDLIM1, PDS5B, PEG3, PF4V1, PFKM, PGRMC2, PHC3, PHLPP2, PHYHIPL, PIAS2, PIGA, PIGG, PIKFYVE, PIN4, PITX2, PLAG1, PLAGL2, PLCL1, PLEK, PLXDC1, PLXNA4, PMP2, PNISR, POFUT1, POGK, POU3F2, PPARA, PPM1A, PPM1E, PPM1L, PPP1R15B, PPP2R2A, PPP4R2, PPT2, PRELID2, PRKACB, PRKCE, PRR11, PRRG1, PTCH1, PTEN, PTPRG, PURA, PYROXD1, QKI, QSER1, RAB10, RAB38, RAB8B, RAD1, RAD51B, RALGPS1, RALGPS2, RANBP6, RANBP9, RAP2C, RAPGEF5, RARB, RASSF8, RB1CC1, RBM12, RBM20, RBM24, RBM33, RBM46, RCOR3, REEP3, RHEB, RHOBTB1, RHPN2, RIMS1, RIOK3, RMND5A, RNF145, RNF185, RNF38, RNFT1, RNMT, RORA, RPL36A, RPS6KA3, RSAD2, RSL24D1, RSPO2, RTN4RL1, RUNX1, RYBP, SAMD8, SAMTOR, SAR1A, SAXO6, SCD5, SCHIP1, SCN2B, SCUBE2, SDC2, SEC24A, SEMA6A, SEPTIN8, SERPINB13, SESTD1, SFPQ, SIAH1, SIDT2, SIK1, SIN3A, SIPA1L2, SLAIN2, SLC11A2, SLC14A1, SLC16A7, SLC19A2, SLC1A7, SLC20A1, SLC23A2, SLC30A4, SLC35A1, SLC35A5, SLC35D1, SLC38A9, SLC5A3, SLCO3A1, SMC5, SMIM15, SMIM7, SNRPB2, SNX18, SOBP, SOCS5, SORBS2, SOX17, SP4, SPAG9, SPATA6L, SPOPL, SPRYD3, SRC, SRCAP, SREK1, SRP9, SRSF10, SSR1, ST3GAL3, ST3GAL5, STAT4, STAT5A, STAT5B, STON2, STRN, STX2, STXBP1, STXBP5, SUGT1, SULT1C2, SUPT6H, SVIL, TAB2, TADA1, TAF12, TBC1D5, TBX21, TCERG1, TCF12, TCF24, TCF4, TENT4B, TENT5C, TET1, TET3, TFAM, TFAP2B, TFAP2C, TGFB2, TGFBR1, THAP5, THRB, TIAM1, TLCD4, TMED9, TMEM130, TMEM135, TMEM168, TMEM170B, TMEM237, TMEM41B, TMPRSS11F, TMTC1, TNFAIP3, TNPO1, TNRC6B, TNS1, TNS3, TOMM7, TP53INP1, TPK1, TRAM1, TRAM2, TRDN, TRHDE, TRUB1, TSC1, TSEN2, TSHZ3, TTBK2, TTLL7, TTR, UBE3A, UBXN8, UGT1A1, UGT1A10, UGT1A3, UGT1A4, UGT1A5, UGT1A6, UGT1A7, UGT1A8, UGT1A9, UNC5C, URGCP, USH2A, USP49, VCAN, VRK2, WAPL, WDFY3, WDR26, WDR33, WNK1, WWTR1, XKR9, XPR1, YAP1, YPEL5, YTHDF2, YTHDF3, YWHAG, ZBTB34, ZCCHC2, ZCCHC24, ZCCHC3, ZDHHC3, ZEB1, ZEB2, ZFR, ZMPSTE24, ZNF148, ZNF217, ZNF230, ZNF248, ZNF281, ZNF284, ZNF416, ZNF431, ZNF432, ZNF516, ZNF608, ZNF644, ZSCAN23, ZYG11B

Column: Table5.XLSX-hsa-miR-200a-Gene_Symbol
Caption: Click here for additional data file
Genes (622): AAK1, ABHD18, ABL1, ABL2, ACADSB, ACO1, ACOT7, ADORA3, AHR, AK2, AKAP11, ALKAL2, ALS2, ANGPTL1, ANKFY1, ANKRD44, ANP32E, AP3S1, APBB2, AQP11, ARFGEF2, ARFGEF3, ARHGEF18, ARL4A, ARPC5, ARRB1, ASPH, ASTN1, ASXL1, ATAD2B, ATF6, ATL1, ATP5MG, ATP6V1A, ATP6V1C2, ATP8A1, ATP8A2, ATXN1, ATXN7, B3GNT5, BACE1, BAHD1, BBS10, BCL2L13, BEAN1, BICD2, BKGD, BLZF1, BNC2, BRD3, BRMS1L, C16orf54, C1orf21, C21orf91, C2orf69, C5orf24, C5orf63, C6orf120, C6orf141, CACNA1E, CACNA2D1, CALCR, CAMSAP2, CBL, CCDC6, CCDC80, CCDC85C, CCND2, CCNE2, CCNT2, CD2AP, CD80, CDC14A, CDC25A, CDC25B, CDC42, CDC42EP3, CDK13, CDK6, CDK8, CDKN3, CEP120, CEP15, CEP43, CERS6, CFAP20DC, CHD2, CHD9, CHP1, CHRDL1, CLASP2, CLIP2, CLOCK, CNR1, CNTN1, COL11A1, CORIN, CRACD, CREB1, CREBRF, CRLF3, CRMP1, CSMD3, CSTA, CTNNB1, CTNND2, CUL3, CXCL12, CYP26B1, DAPK1, DCAF4, DCP2, DCTN3, DCUN1D3, DEK, DENND5B, DLC1, DMWD, DNAJC13, DOCK4, DORIP1, DPY19L1, DR1, DSE, DSTYK, DUSP3, DUSP7, DYNC1I1, E2F3, EDDM3A, EDEM1, EGFR, EGR2, ELAVL2, ELK3, ELL2, ELMOD1, ENPP5, ENTPD4, EPGN, EPHA2, EPHA7, EPN1, ERC2, ERG, EVI5L, EXOC5, EZH1, FAM168A, FAM168B, FAM20C, FAM24A, FAM91A1, FAT3, FBXL2, FBXO3, FHIP2A, FKBP1A, FKBP5, FMO3, FMR1, FNBP1L, FNDC3B, FNIP2, FOSB, FOXA2, FOXC1, FOXJ1, FOXJ3, FOXP1, GAB1, GABPB1, GATA3, GATA6, GCNT2, GIGYF1, GIT2, GJC1, GLCCI1, GLI2, GLS, GMFB, GNA13, GNPDA1, GPAT4, GPC2, GPM6B, GPR12, GPR6, GPRC5C, GRB2, GSG1, GSN, H2AZ1, HCAR2, HCAR3, HCN1, HDAC4, HEATR5A, HGF, HIC2, HIPK3, HMG20A, HMGCS1, HNRNPF, HOOK3, HOXC13, HS2ST1, HS6ST2, HS6ST3, HSDL1, HTATSF1, HYCC2, IBA57, IFFO2, IFNAR1, IGDCC4, IGF1R, IGF2, IKZF2, IKZF5, IL1RAP, IL6R, INO80D, INSL5, IPO5, IQCJ-SCHIP1, IRAK1BP1, IRF6, IRS2, ITGA6, ITGB8, ITPRIPL2, JAG1, JAGN1, JAZF1, KAT6B, KAZN, KBTBD13, KCNJ2, KCTD20, KCTD3, KHDRBS3, KIAA0408, KIAA1217, KIDINS220, KIF17, KIF3A, KLF11, KLF12, KLF6, KLHDC10, KLHL4, KMT2A, LAMTOR3, LARP4, LBR, LDB3, LENG8, LEP, LGR4, LHFPL6, LHX1, LHX6, LMBR1, LMBRD1, LMO3, LOXL3, LPAR3, LPP, LRRC8B, LSAMP, LTBP1, LYPLA1, LYRM7, LYSMD3, MACC1, MAGED4, MAGED4B, MAP2K4, MAP3K19, MAP3K2, MAP3K20, MAP3K3, MAP3K4, MAP3K7, MAP7D1, MAPK10, MAPK6, MARCHF6, MARCHF7, MARK1, MBNL1, MBNL3, MBTD1, MCIDAS, MCOLN3, MECP2, MED6, MFF, MIB1, MIER1, MIER3, MIMS1, MINDY3, MLANA, MMP16, MN1, MNX1, MPHOSPH9, MPZL2, MSANTD4, MTCL1, MTF2, MYBL1, MYH10, MYLK3, MYRIP, MYT1L, NAMPT, NAP1L1, NAP1L2, NBPF11, NBPF14, NBPF15, NBPF20, NBPF8, NBPF9, NCK1, NCKAP5, NCOA2, NDFIP2, NDUFA5, NEK6, NFASC, NFYB, NIPAL3, NLGN4X, NME1, NPAS3, NPC1, NR2C2, NR3C1, NRIP3, NRP1, NRXN1, NTNG1, NUCKS1, NUDCD1, NUFIP2, OGT, OLFM1, OPA3, OR7D2, OSBPL11, OSBPL6, OSGIN2, P2RY1, PAFAH1B2, PAPPA, PAQR9, PCDH10, PCDH9, PDCD4, PDGFRA, PDK2, PDLIM1, PDS5B, PEG3, PF4V1, PFKM, PGRMC2, PHC3, PHLPP2, PHYHIPL, PIAS2, PIGA, PIGG, PIKFYVE, PIN4, PITX2, PLAG1, PLAGL2, PLCL1, PLEK, PLXDC1, PLXNA4, PMP2, PNISR, POFUT1, POGK, POU3F2, PPARA, PPM1A, PPM1E, PPM1L, PPP1R15B, PPP2R2A, PPP4R2, PPT2, PRELID2, PRKACB, PRKCE, PRR11, PRRG1, PTCH1, PTPRG, PURA, PYROXD1, QKI, QSER1, RAB10, RAB38, RAB8B, RAD1, RALGPS1, RALGPS2, RANBP6, RANBP9, RAP2C, RAPGEF5, RARB, RASSF8, RB1CC1, RBM12, RBM20, RBM24, RBM33, RBM46, RCOR3, REEP3, RHEB, RHOBTB1, RHPN2, RIMS1, RIOK3, RMND5A, RNF145, RNF185, RNF38, RNFT1, RNMT, RORA, RPL36A, RPS6KA3, RSAD2, RSL24D1, RSPO2, RTN4RL1, RUNX1, RYBP, SAMD8, SAMTOR, SAR1A, SAXO6, SCD5, SCHIP1, SCN2B, SCUBE2, SDC2, SEC24A, SEMA6A, SEPTIN8, SERPINB13, SESTD1, SFPQ, SIAH1, SIDT2, SIK1, SIK2, SIN3A, SIPA1L2, SLAIN2, SLC11A2, SLC14A1, SLC16A7, SLC19A2, SLC1A7, SLC20A1, SLC23A2, SLC30A4, SLC35A1, SLC35A5, SLC35D1, SLC38A9, SLC5A3, SLCO3A1, SMC5, SMIM15, SMIM7, SNRPB2, SNX18, SOBP, SOCS5, SORBS2, SOX17, SP4, SPAG9, SPATA6L, SPOPL, SPRYD3, SRC, SRCAP, SREK1, SRP9, SRSF10, SSR1, ST3GAL3, ST3GAL5, STAT4, STAT5A, STAT5B, STON2, STRN, STX2, STXBP1, STXBP5, SUGT1, SULT1C2, SUPT6H, TAB2, TADA1, TAF12, TBC1D5, TBX21, TCERG1, TCF12, TCF24, TCF4, TENT4B, TENT5C, TET1, TET3, TFAM, TFAP2B, TFAP2C, TGFB2, TGFBR1, THAP5, THRB, TIAM1, TLCD4, TMED9, TMEM130, TMEM135, TMEM168, TMEM170B, TMEM237, TMEM41B, TMPRSS11F, TMTC1, TNFAIP3, TNPO1, TNRC6B, TNS1, TNS3, TOMM7, TP53INP1, TPK1, TRAM1, TRAM2, TRDN, TRHDE, TRUB1, TSC1, TSEN2, TSHZ3, TTBK2, TTLL7, TTR, UBE3A, UBXN8, UGT1A1, UGT1A10, UGT1A3, UGT1A4, UGT1A5, UGT1A6, UGT1A7, UGT1A8, UGT1A9, UNC5C, URGCP, USH2A, USP49, VCAN, VRK2, WAPL, WDFY3, WDR26, WDR33, WNK1, WWTR1, XKR9, XPR1, YAP1, YPEL5, YTHDF2, YTHDF3, YWHAG, ZBTB34, ZCCHC2, ZCCHC24, ZCCHC3, ZDHHC3, ZEB1, ZEB2, ZFR, ZMPSTE24, ZNF148, ZNF217, ZNF230, ZNF248, ZNF281, ZNF284, ZNF416, ZNF432, ZNF516, ZNF608, ZNF644, ZSCAN23, ZYG11B

Column: Table5.XLSX-hsa-miR-205-Gene_Symbol
Caption: Click here for additional data file
Genes (725): AAK1, ABCA8, ABCC4, ABHD3, ACTA2, ADAM10, ADAM7, ADAMTS5, ADCY9, ADGRG2, ADGRL2, AEBP2, AFM, AFTPH, AGA, AGFG1, AGRN, AIFM1, AKAP12, AKAP19, AKAP9, ALCAM, ALG10, ALG5, ALX1, AMBN, AMMECR1, ANGPT1, ANKHD1, ANKIB1, ANKRD12, ANKRD30B, ANO5, AP1S1, APAF1, APBB2, APC, API5, APOA5, APPL1, AQP4, AQP9, ARHGAP10, ARHGAP12, ARHGAP15, ARHGAP19, ARID4A, ARL1, ARL4A, ARMC1, ARPP19, ASAH2B, ASB14, ASB7, ASCC3, ASXL3, ATAD2B, ATP10D, ATP1B3, ATP5MG, ATP5PB, ATP6V0B, ATP8A1, ATP8A2, ATPSCKMT, ATRN, ATRX, ATXN1, ATXN3, AZI2, AZIN1, B3GNT2, B4GALT6, BAMBI, BANP, BCL7B, BCLAF1, BEND4, BOLA2-SMG1P6, BPNT2, BRWD1, BTBD3, C14orf132, C3orf70, C5, C5orf24, C5orf63, C8orf58, CA8, CAB39, CACNA1D, CACNA1E, CACNA2D1, CADM2, CALML4, CAMKK2, CAND1, CAP1, CAP2, CAPN14, CAPRIN1, CAPZA2, CARNMT1, CASD1, CASP1, CBLN1, CCDC117, CCDC126, CCDC15, CCDC59, CCDC88A, CCSER1, CCSER2, CD19, CD44, CDC42SE2, CDH11, CDH9, CDS1, CEP350, CEP63, CERKL, CHCHD1, CHML, CHMP2B, CHRND, CHST1, CHSY1, CIAO1, CILK1, CKB, CLASRP, CLK2, CLRN3, CLTRN, CMC1, CNIH1, CNR1, COBL, COL10A1, COL25A1, COL3A1, COL4A3, CPED1, CPPED1, CREB1, CREBRF, CREBZF, CRPPA, CRYM, CSGALNACT2, CSPG5, CSRNP3, CSTF2, CWC27, CXADR, CXCL11, CXCL12, CYRIA, CYSLTR1, DCAF6, DCLK1, DCUN1D4, DDX3X, DDX3Y, DENND4A, DENND5B, DGKH, DISC1, DLD, DMRT1, DNM3, DPEP2, DPY19L3, DRAM2, DRG2, DST, DTL, DTWD1, DTWD2, DUS4L, DUSP16, DUSP22, DYNC1I2, DYNC1LI1, DYNLT1, ECM2, ECPAS, EDARADD, EGFR, EIF2S3, ELF2, ELK3, EN1, ENAH, ENTPD1, EPB41L4B, EPS15, ERAP1, ERBIN, ERCC6, ERMP1, ESYT2, ETNK1, EXOC8, EYS, F5, FA2H, FAM120B, FAM133A, FAM241A, FBXO34, FBXO43, FCHO2, FEM1B, FEM1C, FER1L5, FGD4, FGF12, FGFR4, FGL2, FREM1, FTSJ1, FUT8, FUT9, FZD3, G0S2, GABPB1, GABRA5, GABRB2, GABRG1, GALNT13, GAS2L3, GBE1, GBP1, GCC2, GCFC2, GCLM, GDPD1, GEMIN2, GFM1, GFOD1, GGH, GIPC2, GJA1, GKN1, GLO1, GLRB, GLS, GNAS, GOLGA6C, GOLGA7, GOLGA8A, GOLGA8B, GOLGA8H, GOLGA8J, GOLGA8K, GOLGA8M, GOLGA8N, GOLGA8O, GOLGA8R, GPATCH2L, GPC4, GPC6, GPD2, GPRIN3, GPT2, GRIA2, GSTM2, GUCY1A2, HACD1, HAT1, HDAC9, HDX, HECW1, HIPK2, HNRNPA3, HOMER1, HOOK3, HOXA13, HROB, HS3ST2, HYCC1, IAPP, IFT57, IGF1, IGIP, IL1B, IL5RA, IMPA1, INAFM2, INMT, INO80D, INPP5F, INSYN2A, INTS6, ISCU, ITGA6, ITGA8, ITGB5, ITGB8, ITPK1, ITPRID2, IVNS1ABP, JAZF1, KCNJ13, KCNK10, KCNS3, KIAA0232, KIAA0319, KIAA0513, KIAA1328, KIAA1549, KIF3A, KL, KLF12, KLF8, KLHDC1, KLHL7, KRTAP4-2, L3MBTL3, LACTB, LAMA4, LAMP5, LEPROT, LGALS8, LIMA1, LIN9, LPGAT1, LRCH1, LRRC19, LRRC8B, LRRTM3, LRRTM4, LTA4H, LUZP2, LYPLA1, LZIC, MACIR, MAML2, MANEA, MAOA, MAP3K2, MAP3K4, MAP3K5, MAP4, MAP9, MAPK8, MBNL2, MBTPS2, MCTP2, MCTS1, MCU, MECP2, MEGF9, MEIOC, MELK, MEST, METTL21A, METTL8, MGA, MGAT3, MGAT4A, MICU2, MIER3, MIMS2, MINDY2, MIPOL1, MKLN1, MLLT10, MMP16, MNT, MOB1B, MORC3, MOSMO, MPP7, MPV17L, MRC1, MS4A1, MSANTD4, MSI2, MSTN, MTURN, MYOC, NAA50, NAIP, NANOS1, NBEA, NBR1, NCAPG2, NCOA6, NCOA7, NDFIP1, NDST3, NEDD4, NEDD9, NEK7, NEMP1, NFATC3, NHS, NIN, NKIRAS1, NLGN1, NLN, NMBR, NOD1, NOL4, NOX4, NPHS1, NPM1, NRXN1, NSD2, NUDT11, NUDT15, NUFIP1, NUP50, NUP54, NUP62, NUS1, NVL, NXPE3, NYAP2, ODR4, OOSP2, OSCP1, PABIR1, PABIR2, PAG1, PAGR1, PAH, PALM2AKAP2, PANK3, PAPOLG, PARL, PATJ, PAX9, PCGF1, PCLO, PCNP, PCNX1, PDE10A, PDE1C, PDE7A, PDIA3, PDIA5, PDK4, PDLIM5, PDP1, PDZK1IP1, PEX1, PEX5L, PHF24, PHIP, PIAS2, PIK3CG, PIP5K1B, PKIA, PLA2G6, PLAC8, PLCL1, PLEKHH1, PLEKHM3, PLS3, PMCH, PMEL, PMFBP1, PNPT1, POGLUT3, POLI, POLR2M, POT1, PPM1D, PPM1L, PPP1R3B, PPP3CB, PPP4R2, PRELID2, PRKAA1, PRKAG2, PRKAR1A, PRNP, PRPF40A, PRRX1, PSMA5, PSMD10, PTGER3, PTTG1IP, PUM2, PWWP2A, RAB10, RAB11A, RAB11FIP2, RAB1A, RAB21, RAB27B, RAB30, RAB3GAP2, RABGAP1, RAD1, RALA, RALGPS1, RALGPS2, RAP1A, RASEF, RASGRP1, RASSF2, RASSF6, RBBP4, RBBP5, RBM39, RBM41, RBM4B, RCN2, RECK, RELCH, RER1, RESF1, REST, RFX3, RGS18, RIC1, RIF1, RIOX2, RIPOR3, RMC1, RMDN1, RNF149, RNF38, RNGTT, ROCK2, RPIA, RPL23A, RPP14, RPRD1A, RRM1, RRM2B, RSBN1, RXFP1, RYR3, SANBR, SBSPON, SCARF1, SDK1, SEC22B, SEC24A, SEC62, SECISBP2L, SEL1L, SEMA3A, SEMA3C, SEMA6A, SEPTIN9, SERINC1, SERTAD2, SESN3, SESTD1, SFT2D1, SGCZ, SH2D1A, SH3BGRL, SH3BGRL2, SH3GL3, SH3TC2, SIRT1, SKIC3, SKIL, SLC10A4, SLC11A2, SLC12A1, SLC12A2, SLC12A6, SLC15A2, SLC16A7, SLC1A1, SLC26A4, SLC27A6, SLC30A8, SLC35D3, SLC35F4, SLC38A1, SLC39A10, SLC49A4, SLC4A7, SLC5A12, SLC60A2, SLC6A14, SMCHD1, SMG1, SMIM13, SMURF2, SNAP25, SOX1, SOX2, SP1, SP8, SPAG16, SRP19, SRSF3, SSR3, SSX2IP, ST13, ST3GAL2, ST8SIA1, STEAP2, STRIP2, STXBP5, STXBP5L, SUCNR1, SWAP70, SYNRG, SYT4, TAB2, TAB3, TADA2B, TAFA1, TBC1D8B, TBCEL, TBR1, TDRKH, TET1, TET2, TFCP2L1, TFDP2, TFEC, THEMIS, TIGD6, TIMM8A, TMED4, TMEM132B, TMEM144, TMEM170B, TMEM209, TMEM237, TMEM245, TMEM54, TMPO, TNFSF15, TNKS, TNRC6B, TOB1, TOMM20, TOMM6, TOPBP1, TOX, TOX3, TP53AIP1, TP53BP2, TPBG, TPR, TRAF6, TRAM2, TRAPPC14, TRDMT1, TREM1, TRERF1, TRIB2, TRIM31, TRIM33, TRIM34, TRIM59, TRIM6, TRIM6-TRIM34, TRMT13, TRUB1, TSC22D2, TSHZ2, TSPAN2, TTC27, TTC33, TTPAL, TUBB6, TUT7, TWF1, TYW3, UBA6, UBE2G1, UBE2R2, UBE2V1, UBR3, ULK1, UNC13C, UNC80, URI1, USP10, USP13, USP38, USP46, USP49, VANGL1, VAX2, VCPIP1, VDAC2, WAC, WASF1, WASHC4, WBP2, WDR17, WDR72, WWC2, WWC3, XIRP2, XPO1, XYLT1, XYLT2, YBX3, YIPF6, YWHAB, ZBED4, ZBTB10, ZBTB20, ZBTB33, ZBTB41, ZBTB44, ZC2HC1A, ZC3H12C, ZDHHC21, ZKSCAN1, ZKSCAN7, ZMYM2, ZNF318, ZNF407, ZNF431, ZNF596, ZNF644, ZNF736

Column: Table5.XLSX-hsa-miR-200b-Gene_Symbol
Caption: Click here for additional data file
Genes (762): A1CF, AAK1, ACACA, ACADSB, ACVR1C, ACVR2B, ADAMTS3, ADCY2, ADCY9, ADH1B, ADIPOR2, ADRB2, AFF3, AFF4, AGFG1, AKAP7, ALDH1A1, ALG2, AMBRA1, AMFR, ANGEL2, ANK3, ANKRD33B, ANKRD40, ANKRD44, ANLN, ANO5, AP1AR, AP1S2, APOO, ARGLU1, ARHGAP20, ARHGAP6, ARHGEF17, ARID4B, ARIH1, ARL15, ARL2BP, ARL5A, ARMCX5-GPRASP2, ASAP1, ASH1L, ATAD2B, ATL2, ATP11C, ATP5F1B, ATP6V0A2, ATXN1, B3GLCT, B3GNT2, B4GALT6, B4GAT1, BAG5, BAG6, BAP1, BCL11B, BDP1, BICC1, BLCAP, BLOC1S6, BLTP3A, BNC2, BPTF, BRWD3, C11orf87, C15orf40, C19orf12, C4orf46, C5orf24, C6orf120, CAB39, CACUL1, CADM1, CALN1, CALU, CAMSAP2, CASK, CASP2, CASR, CASZ1, CATSPERT, CBL, CBX4, CCDC177, CCDC186, CCDC82, CCNE2, CCNJ, CCNYL1, CDC73, CDH11, CDH20, CDK17, CDR2, CDYL, CDYL2, CECR2, CEP350, CEP41, CEP85L, CEP97, CERS6, CERT1, CFL2, CHMP5, CHN2, CHRDL1, CHRM2, CHRNA6, CHSY1, CILK1, CKAP4, CLASP1, CLASP2, CLIC4, CLIP1, CLOCK, CLVS2, CNEP1R1, CNKSR3, CNN3, CNOT6, CNOT9, CNST, CNTFR, CNTN1, COG6, COPS8, CORO1C, CPEB3, CPED1, CPPED1, CREBBP, CRH, CRKL, CRTAP, CSMD3, CSNK1G3, CTDSPL2, CTNND2, CUX1, CYP11B1, CYTH1, CYTH3, DACH1, DCAF17, DCBLD2, DCT, DCUN1D5, DDIT4L, DENND1B, DENND5A, DENND5B, DESI1, DGKA, DGKH, DIXDC1, DLC1, DNA2, DNAJB14, DNAJB5, DNAJB6, DNAJB9, DNAJC10, DNAJC3, DNMT3B, DOCK4, DPH6, DPY19L1, DPY19L3, DTNA, DUSP1, DZIP1, EDEM3, EFNA1, EFNB2, EGLN1, EHD1, EIF2B5, EIF4E2, EIF5B, ELAVL2, ELK3, ELK4, ELL2, ELMOD1, ELMOD2, ELOC, ENO4, ENOX2, EP300, EPHA5, EPS8, ERG, ERICH4, ERRFI1, ESRRG, ETS1, ETV5, EVI5, EXD2, EXOG, FAM227A, FAM227B, FAM81A, FAM8A1, FARP1, FASTKD3, FAT3, FBXO22, FBXO30, FBXO33, FBXW7, FERMT2, FEZ2, FHL1, FIGN, FIGNL2, FLI1, FLII, FLT4, FN1, FNDC3B, FOXF1, FOXG1, FOXN2, FRMD4A, FRMD4B, FRMD6, FSCN1, FSD1L, FSIP1, FSTL1, FUBP3, FUNDC1, FUT9, FYN, GAB1, GABBR2, GABPA, GABRB3, GARRE1, GAS2L3, GATA4, GEM, GIGYF1, GIT2, GJC1, GLCCI1, GLI3, GMFB, GNAI3, GNAQ, GOLGA1, GOLGA7, GPATCH2L, GPATCH8, GPM6A, GPR158, GPR173, GPR180, GPRASP2, GRAP2, GSTA4, GTF2E1, GTF3C4, GTPBP10, GUCY1A1, GXYLT1, HAPSTR1, HDAC9, HDHD2, HECTD2, HIPK1, HIPK3, HMBOX1, HMGB3, HNF1B, HNRNPD, HOOK1, HOOK3, HOXA5, HS2ST1, HS3ST1, HS3ST3A1, HSPA13, HTR2A, HYCC2, IER5, IGF2R, IGSF10, IKBKB, IKZF2, IMMP2L, INSM2, INTS8, IPO7, IPO8, IQCJ-SCHIP1, ITGA1, JAKMIP2, JAZF1, JCAD, JKAMP, JUN, KANK1, KANK2, KCND2, KCNMB1, KCNQ3, KCTD8, KDM7A, KDR, KDSR, KHDRBS1, KIF11, KIF14, KLF4, KLF6, KLHL29, KMT2C, KPNA4, KRT80, KYNU, LAMC1, LARP1B, LATS2, LBR, LCA5, LCORL, LEPR, LHFPL6, LIN7A, LMO7, LONRF2, LOX, LPAR1, LRP1, LRP1B, LRRC58, LRRC8A, MAGEC2, MAP2, MAP3K1, MAP4K3, MAP4K4, MAP4K5, MAPK7, MAPRE1, MARCHF6, MARCHF8, MARCKS, MARF1, MATR3, MBNL2, MBNL3, MBOAT2, MCFD2, MED13, MEX3B, MEX3D, MFAP5, MGAT2, MIB1, MIEF1, MIER3, MINDY2, MKLN1, MMD, MMGT1, MON2, MOSMO, MPDZ, MPRIP, MSANTD2, MSL2, MSN, MSTN, MTF2, MTMR6, MTMR9, MTSS2, MXD3, MXD4, MYB, MYZAP, N4BP2, NAB1, NANOS1, NAP1L5, NBR1, NCAM1, NCK2, NCOA2, NCOA4, NCOA7, NCS1, NDN, NDNF, NECTIN4, NEDD1, NFIA, NFIB, NFYA, NIN, NOG, NOTCH1, NOVA1, NOVA2, NPC1, NPM1, NR3C1, NR5A2, NRBP1, NRG1, NRXN1, NSD2, NTF3, NTRK2, NUDT4, NUFIP2, NUP160, NYAP1, OCLN, OPRM1, ORMDL3, OSBPL11, OSTM1, OTUD4, OXR1, PABIR3, PAG1, PAIP2, PAK6, PALM2AKAP2, PAPOLA, PARD3B, PCDH19, PCDH7, PCLAF, PCMTD1, PCSK2, PDIK1L, PDS5B, PGM2L1, PHACTR2, PHACTR3, PHC3, PHEX, PHF21B, PHF6, PHTF2, PI4K2B, PI4KB, PICALM, PIK3CA, PIKFYVE, PIM2, PITPNM3, PKD1, PKIA, PLCL1, PLK2, PLPP3, PLPPR4, PLS3, PLXNC1, PMAIP1, PNISR, POGLUT2, POLK, PPARA, PPFIA1, PPHLN1, PPM1B, PPM1E, PPM1F, PPP1CB, PPP1R10, PPP1R18, PPP1R9A, PPP1R9B, PPP2CA, PPP2R1B, PPP2R5E, PPP4R2, PPWD1, PRDM1, PRDM16, PRKACB, PRKAR1A, PRKG1, PRKN, PROK2, PRTG, PSAT1, PSIP1, PSTPIP2, PTAR1, PTBP3, PTGER2, PTHLH, PTPN12, PTPN14, PTPN21, PTPN22, PTPRZ1, PUM2, QKI, RAB11FIP2, RAB21, RAB8B, RABIF, RANBP10, RANBP9, RAP1B, RAP2C, RAPGEF2, RASA2, RASSF6, RASSF8, RBFOX1, RBFOX2, RBFOX3, RBM26, RBSN, RDH10, RDX, RECK, REEP1, RFTN2, RGL1, RHOT1, RIC1, RIMKLB, RIMS2, RIPK2, RND3, RNF169, RNF180, RNF19A, RNF2, RNF38, RNF5, RO60, ROBO2, ROCK2, RPRD1A, RPS6KA3, RPS6KB1, RRAS2, RRP15, RSPRY1, RSRC2, RTF1, RTKN2, RUSC2, S100PBP, SANBR, SASH1, SBF1, SBSPON, SCAI, SCAMP1, SCD, SCN5A, SCN8A, SCRT2, SDC2, SEC23A, SEC24A, SECISBP2L, SEMA3F, SEMA6D, SERINC1, SERPINI1, SESN1, SESN3, SFXN1, SGCE, SGIP1, SH3GL1, SHCBP1, SHOX2, SHROOM2, SIKE1, SIRAL1, SIX1, SIX3, SLC14A1, SLC15A5, SLC16A2, SLC1A2, SLC24A4, SLC25A36, SLC30A7, SLC35A2, SLC35B4, SLC35E2B, SLC38A2, SLC39A14, SLC39A8, SLC4A4, SLC4A7, SLC6A1, SLC6A11, SLC6A15, SLF2, SLIT2, SLITRK1, SLK, SLTM, SMARCD1, SNAP25, SNRPB2, SNX16, SOX1, SOX2, SPAG9, SPTSSA, SRF, SRGAP1, SRI, SRP72, STK4, STRADB, STRN, STX17, STXBP6, STYX, SULF1, SUPT20H, SUSD5, SUZ12, SWAP70, SYDE1, SYNC, SYNCRIP, SYNJ1, SYVN1, TAF12, TAF4, TAF9B, TAP2, TBC1D12, TBC1D22B, TBCA, TBCK, TBK1, TBL1XR1, TBX18, TCAIM, TENT4B, TFAP2A, TFPI, THAP1, THAP2, THSD7A, TIAL1, TIFA, TIMP2, TLCD5, TLL2, TLN1, TLN2, TM7SF3, TMA16, TMBIM4, TMEFF2, TMEM135, TMEM164, TMEM17, TMEM170A, TMEM170B, TMEM245, TMEM33, TMOD3, TMX1, TMX4, TOB1, TOGARAM1, TP73, TRAPPC8, TRHDE, TRIM23, TRIM33, TRIM71, TRMT9B, TSC22D1, TSC22D2, TSSK1B, TUBB, UBA6, UBAC2, UBE2D1, UBE2I, UBE2R2, UBE2W, UBQLN1, UBXN8, ULK2, UNC80, USP18, USP25, USP27X, USP43, USP6NL, UTY, VASH1, VASH2, VAT1L, VEGFA, VLDLR, WAPL, WASF1, WASF3, WDR82, WDR91, WIPF1, WNT16, WWC3, XG, XKR4, XKR6, XKR8, YAP1, YPEL1, YPEL2, YTHDF3, YWHAB, YWHAG, ZBTB10, ZBTB20, ZBTB35, ZBTB38, ZBTB8A, ZC3H4, ZC3H6, ZCCHC24, ZDHHC17, ZDHHC21, ZEB1, ZEB2, ZFAND6, ZFHX4, ZFPM2, ZFR, ZFTA, ZFX, ZFY, ZKSCAN8, ZMAT3, ZNF217, ZNF224, ZNF302, ZNF326, ZNF532, ZNF557, ZNF697, ZNF711, ZSWIM4, ZYG11B

Column: Table5.XLSX-hsa-miR-135a-3p-Gene_Symbol
Caption: Click here for additional data file
Genes (89): ADAM19, ADO, ANXA8, ANXA8L1, ARL14, ARL14EP, ARL5A, BTG1, C4orf46, C9orf152, CCDC15, CD4, CDC42SE1, CEP120, CHD6, CKAP2, CLDN16, COA6, DNAJB14, DYNLL2, EP300, EPAS1, EPM2AIP1, EXOC6B, FANCF, FAR1, GLYCTK, GNAL, GPR15, GRIP1, HGF, HIRA, IQGAP3, KCNMA1, KRIT1, KRT12, KRTAP5-9, LIFR, LIN7C, LOX, ME2, MMACHC, MYO1E, MYSM1, NOXRED1, NR2C1, PAIP1, PANK1, PARP15, PCDHB4, PEX5L, PHACTR2, PPP2R2B, PPP6C, PRKAB1, PRR27, PTBP3, PXDN, RAB10, RAD51B, RASAL1, RBM44, RERG, RIC8B, SCAMP1, SEL1L, SELE, SGPL1, SLC39A8, SOX6, SPATS1, SSX2IP, STARD13, SYT4, THSD7A, TIMM22, TRAK2, TSPAN2, UPK2, UTP23, VEZF1, VGLL3, XG, ZBTB41, ZCCHC12, ZNF175, ZNF629, ZNF75D, ZSWIM6

Column: Table5.XLSX-hsa-miR-141-5p-Gene_Symbol
Caption: Click here for additional data file
Genes (183): ABCG1, ANKRD44, ANKRD7, ATP6V0A2, ATP6V1G3, BEND2, BTRC, CA8, CAMK1, CBLL1, CCDC85A, CCNC, CCT4, CD46, CDH19, CDKN1B, CDNF, CDO1, CEP44, CHD5, CLCN5, COG2, COL21A1, CRYZL1, DARS2, DDX19B, DLC1, DNAJC21, DSE, DSG2, EFHD2, EGFR, EMB, ERBIN, EYS, FADS1, FAM135A, FBXL16, FBXO33, FRAS1, FXN, GAB1, GABRB2, GALC, GCFC2, GFPT1, GHITM, GIMAP1, GLYATL1, GPR135, GRIA4, GRPEL1, GTF2A1, GTF2B, HAPSTR1, HCAR1, HMGXB4, HOOK1, HSP90AA1, ILDR2, INO80D, IPMK, IRAG1, ITGA9, ITPRIP, JPT2, KCNS1, KCTD6, KCTD9, KDM7A, KIAA0825, KIAA1671, KLHL4, KMO, LHX2, LMLN, LRRC58, MAML3, MAN2A1, MAP3K1, MAP3K20, MAP3K7CL, MARK1, MATN2, MCEMP1, MCTP1, METTL9, MICU3, MINDY3, MORC1, MTCL3, NAA40, NAPG, NEK11, NETO1, NPY5R, NRXN1, NSD2, NTNG1, NUFIP2, NUP50, ONECUT2, PAM, PHC3, PHLDB2, PHRF1, PINLYP, PLA2R1, PPP4R3B, PRKACB, PRKDC, PTCHD4, QKI, RAB32, RANBP6, RBM5, RNF114, ROPN1, ROPN1B, RPRD1A, RREB1, RRP15, RSPH4A, RXFP2, SCLY, SEL1L, SELE, SGIP1, SGK1, SHOX, SHTN1, SLAIN2, SLC16A1, SLC30A9, SLC33A1, SLC4A8, SLC6A14, SMAP1, SMIM17, SNTB2, SNTG1, SNX5, SOAT1, SOD2, SPINK14, SPTSSA, ST13, ST7L, STOX2, SUPT16H, SUSD6, TAFA1, TBC1D12, TBX18, TCAF1, TENT4B, TIGIT, TLNRD1, TM4SF18, TM9SF3, TMEM9, TNFRSF9, TPH2, TRIB2, TRIM71, TRNT1, TTC33, TXNDC5, UBALD2, UBE2W, UTP14C, UVRAG, VHLL, WNT5A, ZBTB43, ZCCHC18, ZFYVE28, ZFYVE9, ZNF334, ZNF407, ZNF695, ZNF778, ZSCAN29

Column: Table5.XLSX-hsa-miR-10a-3p-Gene_Symbol
Caption: Click here for additional data file
Genes (57): ADRA1A, ALG10B, ANOS1, APCDD1L, BEX1, BIRC6, CARF, CDK15, CENPW, CNNM4, CNTN3, COBLL1, COX7A2L, DLAT, ELMOD2, EPB41L2, EPG5, EPHA7, FCRLB, GALNT4, GPHN, HOXC4, IKZF2, ITGBL1, IYD, KCTD18, KIF14, KRAS, LPAR4, LTBP3, MAB21L2, MAPK8, MTX3, MYLK3, PCBP1, PCID2, PHF20L1, PKD2L2, PLAGL1, PLCB1, POC1B-GALNT4, RAB8B, RPS6KA6, RUNDC3B, S100Z, SERPINB3, SKIL, SLC14A1, SLITRK4, SMOC2, SP3, THEMIS, TMEM156, TMEM170B, VGLL3, VPS26C, ZDHHC21

Column: Table5.XLSX-hsa-miR-200a-5p-Gene_Symbol
Caption: Click here for additional data file
Genes (198): ADI1, ADNP, AFF3, AGPAT5, AHR, ALX4, AMMECR1, APH1B, ARC, ARL13B, ASNSD1, ATAD2, ATG10, ATL3, ATP6V0A2, BBX, BEND6, BEST3, BICRA, BLTP3A, BMAL2, BTBD1, C17orf58, C18orf54, C8orf34, CD2BP2, CD36, CEACAM7, CHD7, CHL1, CHURC1, COL4A1, COPS8, CRIM1, CRLF3, CTSV, CYP4F3, DDHD2, DDX46, DEPDC5, DICER1, DNAJC27, DNAL1, EEIG2, EID1, EIF1AX, EIF4ENIF1, ENKUR, EPHA5, EPM2AIP1, ETFDH, FGF13, FHIP1A, FLVCR1, FOXC1, FOXD1, FZD1, GAB1, GARRE1, GDAP1, GLS, GNG2, GOLGA7B, GPR85, GRHL1, GRK3, HAPLN1, HAUS6, HCFC2, HIVEP3, HOXA10, HPDL, HTR2C, IFT52, IL17A, IL1RAP, INSIG2, IPO7, KALRN, KCTD12, KDM2B, KIAA1217, KLF12, KLF6, KLF7, KLF9, KLHL5, KMT2E, LIMCH1, LMTK2, LRRC57, LRRC8B, MAP3K20, MAPK8, MDFIC, MIER3, MOBP, MORC3, MSR1, MSTN, MTARC2, MYBL1, NAMPT, NCF2, NDFIP1, NDFIP2, NEBL, NEK7, NFIA, NOVA1, NR4A1, NRSN1, NSD2, NSG2, OPRM1, ORC2, PAPOLG, PATJ, PCDHB6, PCGF5, PHTF2, PIGA, PIK3AP1, PITPNB, PITPNM3, PKP2, PLPP3, POU2AF2, PPM1E, PPRC1, PRDM6, PRELID2, PRPS2, PTBP2, RAB11B, RAB1A, RAB22A, RANBP3, REEP3, RELL1, RNF213, RORA, RUFY2, SBNO1, SCOC, SDR39U1, SEMA3E, SERINC3, SGK1, SH3RF1, SHPRH, SLC22A15, SLC25A40, SLC39A14, SLC5A3, SLC6A6, SLFN5, SNX4, SP3, SRSF6, STK38L, STRBP, STX2, SULT1C2, TASOR2, THAP5, TIAM2, TIGAR, TIMELESS, TM2D3, TMEM39A, TTC22, TUBGCP5, TXNDC17, TXNRD3, UBQLN1, UBR3, USP22, USP53, WNK1, ZBTB41, ZC3H12C, ZNF138, ZNF208, ZNF254, ZNF367, ZNF396, ZNF420, ZNF430, ZNF440, ZNF493, ZNF675, ZNF763, ZNF770, ZNF85, ZNF91, ZNF99, ZSCAN32

Column: Table5.XLSX-hsa-miR-200b-5p-Gene_Symbol
Caption: Click here for additional data file
Genes (195): ADI1, AFF3, AGPAT5, AHR, ALX4, AMMECR1, APH1B, ARC, ARL13B, ASNSD1, ATAD2, ATG10, ATL3, ATP6V0A2, BBX, BEND6, BEST3, BICRA, BLTP3A, BMAL2, BTBD1, C17orf58, C18orf54, C8orf34, CD2BP2, CD36, CEACAM7, CHD7, CHL1, CHURC1, COL4A1, COPS8, CRIM1, CRLF3, CTSV, CYP4F3, DDHD2, DDX46, DEPDC5, DICER1, DNAJC27, DNAL1, EEIG2, EID1, EIF1AX, EIF4ENIF1, ENKUR, EPHA5, EPM2AIP1, ETFDH, FGF13, FHIP1A, FLVCR1, FOXC1, FOXD1, FZD1, GAB1, GARRE1, GDAP1, GLS, GNG2, GOLGA7B, GPR85, GRHL1, GRK3, HAPLN1, HAUS6, HCFC2, HIVEP3, HOXA10, HPDL, HTR2C, IFT52, IL17A, IL1RAP, INSIG2, KALRN, KCTD12, KDM2B, KIAA1217, KLF12, KLF6, KLF7, KLF9, KLHL5, KMT2E, LIMCH1, LMTK2, LRRC57, LRRC8B, MAP3K20, MAPK8, MDFIC, MIER3, MOBP, MORC3, MSR1, MSTN, MTARC2, MYBL1, NAMPT, NCF2, NDFIP1, NDFIP2, NEBL, NEK7, NFIA, NOVA1, NR4A1, NRSN1, NSD2, NSG2, OPRM1, ORC2, PAPOLG, PATJ, PCDHB6, PCGF5, PHTF2, PIGA, PIK3AP1, PITPNM3, PKP2, PLPP3, POU2AF2, PPM1E, PPRC1, PRDM6, PRELID2, PRPS2, PTBP2, RAB11B, RAB1A, RAB22A, RANBP3, REEP3, RELL1, RNF213, RORA, RUFY2, SBNO1, SCOC, SDR39U1, SEMA3E, SERINC3, SGK1, SH3RF1, SHPRH, SLC22A15, SLC25A40, SLC39A14, SLC5A3, SLC6A6, SLFN5, SNX4, SP3, SRSF6, STK38L, STRBP, STX2, SULT1C2, TASOR2, THAP5, TIAM2, TIGAR, TIMELESS, TM2D3, TMEM39A, TTC22, TUBGCP5, TXNDC17, TXNRD3, UBQLN1, UBR3, USP22, USP53, WNK1, ZBTB41, ZC3H12C, ZNF138, ZNF208, ZNF254, ZNF367, ZNF396, ZNF420, ZNF430, ZNF440, ZNF493, ZNF675, ZNF763, ZNF770, ZNF85, ZNF91, ZNF99, ZSCAN32
